Gene lists read by software from the paper's tables and supplementary files (Rummagene). Names were converted to human gene symbols, whatever the organism studied; row order is not kept.

Genes (10): TLR1 TLR10 TLR2 TLR3 TLR4 TLR5 TLR6 TLR7 TLR8 TLR9
Column: 12967_2023_Article_4553.nxml--TLRs
Caption: enter the cytoplasm, they get hydrolyzed; hence, the mRNA-delivered system cannot express long-lived proteins. (**2**)  Human TLRs and their major ligandsTLR1TLR2TLR3TLR4TLR5TLR6TLR7TLR8TLR9TLR10

Paper: PMC10552228
